Paper: PMC11497112
Gene lists read by software from the paper's tables and supplementary files (Rummagene). Names were converted to human gene symbols, whatever the organism studied; row order is not kept.

Column: ADVS-11-2402168.nxml-Table_1-Gene_target
Genes (9): SERPINE1, CDKN2A, IGFBP5, IGFBP3, ACTB, ELN, CRYAB, ITGB3, CDKN1A

Column: ADVS-11-2402168-s001.docx-0-Genes
Genes (192): CKAP2L, CKAP5, GCC2, PTGDS, GDF5, MCAM, MAP2K3, ADCY9, FLNC, C1orf198, TRIB3, CEP55, CITED2, CCDC88A, KIF23, ANKRD12, ID2, TNFRSF19, CALHM5, CCNB2, ARL4C, PAPPA, FSTL3, LIMCH1, ACIN1, SCARA3, COMP, DYSF, NFKBIZ, THBS3, COL8A1, CCDC34, KIF20A, PID1, GPRC5A, ANPEP, RBMX, KNL1, HAPLN3, SLC12A4, CCNB1, CH25H, SMC4, COL6A3, FNDC1, NCAPD2, ACTC1, IGFBP5, LMNB1, CRLF1, MFAP5, STC1, NUSAP1, AKAP9, CEP290, RBBP6, CTSL, MKI67, LUC7L3, ADARB1, ASPM, KCTD12, INKA2, UACA, PGD, IGFBP2, ABI3BP, PRR11, IGF2R, KRT81, DHCR24, KRT7, DLGAP5, OLFML2B, PGK1, DDAH1, ATP2B4, SLC30A1, TACC3, CIT, TMEM47, RCAN1, TMEM119, NDC80, NUCB2, LMCD1, PTGES, GOLGA8A, ATP10A, KCND3, SYNPO2, S100A10, EPAS1, ENPP2, LGR4, NQO1, TOP2A, TGFB2, IGFBP3, LAMB1, PIM1, ACAN, ODF2, OXTR, TALDO1, CENPF, BOD1L1, RACGAP1, DKK1, ADAMTS5, TGFBR2, KIF4A, TXNRD1, BUB1, SGO2, KTN1, KIF20B, CRYBG1, PLAU, HSPB8, CDKN1A, MGLL, PRC1, COLEC12, FTL, GOLGB1, NIPAL3, CNN1, CCN4, HSPB7, THBS1, LRRC15, TGFBI, NCAPG2, BRD8, MFGE8, CCND1, ATP10D, NSD2, C6orf132, WSB1, SLIT3, SEL1L3, TPD52L1, CD74, LAMA4, SPAG5, EWSR1, FTH1, CRYAB, CENPE, KCTD20, GOLGA4, GPSM2, BUB1B, CYP1B1, CXCL12, MARCHF4, CLDN11, CTHRC1, CD82, TM4SF20, RHOB, UCHL1, HMGB2, ECM1, DACT1, SIRPA, BHLHE40, MPHOSPH10, NKTR, TPX2, SORT1, TNC, SPCS3, RBM25, STAT1, KRT34, COL11A1, ANLN, PDE1C, TMEM178B, TGFBR1, TGM2, TPR, CDC20, CKAP2, KIF14, HMMR, VSIR, MATN2, ELN

Column: ADVS-11-2402168-s001.docx-1-Gene
Genes (15): TMSB10, IGFBP6, COL12A1, CFL1, MMP2, PPIA, PCOLCE, MIF, PENK, BGN, LMNA, COL1A2, ENO1, GAPDH, MOS

Column: ADVS-11-2402168-s001.docx-2-Gene
Genes (17): THBS1, LOXL2, CST3, IGFBP3, IGFBP7, BMP1, SPOCK1, FSTL1, VIM, CTSB, EFEMP1, PTX3, TIMP1, CALU, QSOX1, SERPINE1, IGFBP2

Column: ADVS-11-2402168-s001.docx-3-Gene
Genes (6): TIMP2, COL5A1, FBN1, LUM, ECM1, FLNA
